Source: Rummagene, which extracts columns of genes from supplementary tables. Genes are given as human symbols even where the study used another organism, and not in the table's order.

Genes (1817): ABCA1, ABCB10, ABCC1, ABCD2, ABCE1, ABHD3, ABLIM1, ABRACL, ABTB2, ACACA, ACAD9, ACER3, ACP7, ACSBG2, ACTB, ACTG1, ACTR3, ACVR2A, ADAM10, ADAM23, ADCY9, ADD1, ADD3, ADGRA3, ADGRG6, ADH5, ADNP, AEBP2, AFDN, AFF2, AFF4, AGAP1, AGFG1, AGGF1, AGL, AGPAT3, AGPAT5, AHCTF1, AHCY, AIMP2, AKAP8, AKIRIN2, AKT1, AKT3, ALAS1, ALCAM, ALDH3A2, ALDOA, ALG6, ALOX5AP, AMMECR1, AMMECR1L, ANAPC16, ANKH, ANKHD1, ANKRD10, ANKRD11, ANKRD12, ANKRD17, ANKRD27, ANKRD28, ANKS1A, ANO1, ANO3, ANO5, ANP32E, ANTXR2, ANXA1, ANXA2, ANXA5, ANXA7, AOAH, AP1AR, AP1M1, AP1S2, AP3B1, APAF1, APBB1IP, API5, APLP2, APPL1, APPL2, APRT, AQP3, AQR, ARAF, ARCN1, ARF1, ARF6, ARFGEF1, ARG2, ARHGAP17, ARHGAP26, ARHGAP29, ARHGAP35, ARHGAP42, ARHGAP5, ARHGDIB, ARHGEF12, ARHGEF3, ARHGEF39, ARHGEF6, ARID2, ARID4A, ARID4B, ARID5A, ARID5B, ARL15, ARL2BP, ARL8B, ARL9, ARMC2, ARMC8, ARPC1A, ARPC2, ARPC3, ARRB1, ARRB2, ARRDC3, ARSB, ARVCF, ASAH1, ASAP1, ASAP2, ASB3, ASL, ASNS, ASS1, ASXL3, ATAD2, ATAD5, ATF3, ATF4, ATF7IP, ATG2B, ATG5, ATIC, ATP11A, ATP11B, ATP1A1, ATP1B3, ATP23, ATP2A3, ATP2B1, ATP2C1, ATP5F1B, ATP5PB, ATP5PF, ATP5PO, ATP6AP2, ATP6V0C, ATP6V1B2, ATP6V1G1, ATP9B, ATRX, ATXN7L1, AUH, BACH2, BAMBI, BASP1, BAZ1A, BAZ1B, BAZ2B, BBX, BCAP29, BCAS3, BCAT1, BCL11A, BCL11B, BCL6, BCOR, BEND5, BHLHE40, BIVM, BLCAP, BLMH, BLNK, BMP2K, BMPR2, BMS1, BPNT1, BPTF, BRCA2, BRD1, BRIP1, BRWD1, BRWD3, BSG, BTAF1, BTBD7, BTG2, BTK, BZW1, C12orf57, C1QBP, C1orf198, C1orf21, C2CD5, C5orf15, CAB39, CABLES2, CALCOCO2, CALM1, CAP1, CAPNS1, CAPRIN1, CAPZA1, CAPZB, CARD11, CARD9, CARHSP1, CARMIL1, CASK, CASP3, CAST, CBLB, CBR4, CBX7, CCAR1, CCDC186, CCDC43, CCDC6, CCDC88A, CCL16, CCND3, CCNG2, CCNI, CCNI2, CCNL1, CCNL2, CCNY, CCR4, CCT2, CCT4, CCT6B, CCT8, CD151, CD2AP, CD300C, CD3E, CD40LG, CD74, CD81, CD82, CD8A, CD9, CD99, CDC14A, CDC27, CDC40, CDC42BPA, CDC42BPB, CDC42EP2, CDC42EP3, CDC42SE2, CDC5L, CDCA7L, CDCP1, CDK5RAP2, CDK6, CDKAL1, CDKN1B, CECR2, CELF1, CELF2, CENPP, CEP120, CEP128, CEP170, CEP290, CEP85L, CERK, CERS2, CERS6, CFAP298, CFAP97, CHCHD2, CHCHD3, CHD2, CHD7, CHIT1, CHMP4B, CHORDC1, CHST9, CIAO2A, CIB1, CITED2, CIZ1, CLASP1, CLCC1, CLK1, CLPX, CMIP, CMTM3, CMTM4, CNN3, CNOT10, CNOT2, CNOT6, CNOT7, CNST, CNTRL, COG2, COG5, COG6, COL14A1, COP1, COPS2, COPS3, COPS7A, COPS8, COTL1, COX4I1, COX5A, COX5B, COX6B1, COX7A2L, COX7C, COXFA4, CPAP, CPEB4, CPNE8, CRAMP1, CRBN, CREBBP, CREBRF, CREM, CRIM1, CRLF3, CSDC2, CSNK1A1, CSNK1G3, CSNK2A2, CSPP1, CSRP2, CSTA, CSTF3, CTBP1, CTCF, CTDSPL, CTNNA1, CTNNAL1, CTR9, CTSC, CTSD, CTSH, CTSK, CTSS, CTSZ, CTTN, CUL1, CUL2, CUL3, CUL5, CUX1, CWC15, CWC22, CWC27, CWF19L2, CXCR4, CXorf38, CYB561A3, CYB5R4, CYBB, CYFIP1, CYLD, CYTH3, CYTIP, DAAM1, DAPK1, DAPP1, DAZAP1, DAZAP2, DCAF10, DCLRE1A, DCUN1D5, DDIT4, DDRGK1, DDX10, DDX21, DDX46, DDX5, DDX6, DEGS1, DEK, DENND1B, DENND2D, DENND3, DENND5A, DENND5B, DENR, DERA, DGKD, DGKQ, DGKZ, DHX15, DHX29, DHX36, DIAPH2, DICER1, DIDO1, DIP2A, DIS3, DISP1, DLG1, DLGAP4, DMXL1, DNAJA2, DNAJB1, DNAJB11, DNAJB6, DNAJC10, DNAJC15, DNAJC9, DNASE1L3, DNTTIP1, DNTTIP2, DOCK11, DOCK2, DOCK4, DOCK5, DOCK7, DOCK8, DPP8, DPY19L4, DSTN, DSTYK, DTWD2, DUSP10, DYM, DYNC1H1, DYNC1I2, DYNC1LI1, DYNLL1, DYNLT1, DYNLT3, EBAG9, ECI1, EEA1, EEF1E1, EEF1G, EEF2, EEPD1, EFR3A, EFR3B, EGR1, EHD1, EHD4, EIF1B, EIF2AK3, EIF2AK4, EIF2S2, EIF3D, EIF3E, EIF3H, EIF3M, EIF4A2, EIF4E, EIF4EBP2, EIF5, ELAVL1, ELF2, ELL, ELL2, ELMO1, ELMOD1, ELOVL5, ELP2, EMB, EMG1, EML4, EMP1, EMP3, ENAH, ENO1, ENPP1, EP300, EPB41L2, EPC1, EPC2, EPS15L1, EPX, ERCC8, ERG, ERLEC1, ERN1, ERO1A, ERRFI1, ESCO1, ETNK1, ETS1, ETS2, ETV6, EVI5, EVL, EXO5, EXOC2, EXOC6B, EXOSC1, F10, F13A1, F2R, FABP5, FAF1, FAM107B, FAM110B, FAM120A, FAM135A, FAM162A, FAM168B, FAM177A1, FAM219B, FAM3A, FAM3C, FAM53A, FAM76B, FAM91A1, FAP, FAR2, FAS, FASN, FAU, FBP1, FBXL20, FBXL5, FBXO11, FBXO22, FBXO42, FBXW11, FBXW7, FER, FERMT3, FGD3, FGD4, FGFR1OP2, FGL2, FHL3, FIG4, FKBP4, FKBP5, FLI1, FLNB, FLT3, FMR1, FNBP1, FNDC3A, FNIP1, FNIP2, FOCAD, FOS, FOSL2, FOXP1, FRMD4B, FRYL, FSAF1, FTO, FUBP1, FUBP3, FUT8, FXR1, FYB1, FYN, G3BP1, G3BP2, G6PD, GAB1, GAB2, GAB3, GABARAPL1, GABPA, GAK, GALM, GALNT1, GALNT12, GALNT2, GAPDH, GATA3, GBE1, GCC2, GCH1, GCLM, GCNT1, GCNT7, GDI2, GDPD1, GFM1, GFOD1, GGA1, GGNBP2, GHITM, GIGYF2, GINM1, GIT2, GLCE, GLIPR2, GLRX, GLRX3, GLS, GMFG, GMPS, GNA14, GNAI3, GNAL, GNAS, GNB1, GNB2, GNB4, GNE, GNL3, GNS, GOLGA4, GOLM1, GOLPH3, GOT1, GOT2, GPATCH2, GPBP1, GPCPD1, GPD2, GPHN, GPI, GPN1, GPR137B, GPR155, GPR18, GPR183, GRAP2, GRB10, GRB2, GREB1L, GRK4, GRK5, GSE1, GSK3B, GSN, GSPT1, GSTO1, GTF2E2, GXYLT1, H2AZ2, H3-3B, H4C4, HACD4, HAT1, HBS1L, HCLS1, HDAC2, HDAC9, HDDC2, HDGFL3, HDIP1, HDLBP, HEATR5A, HECTD1, HELLS, HELQ, HELZ, HERC2, HERC4, HHEX, HIBCH, HIF1A, HIGD1A, HINT1, HIPK1, HIPK2, HIVEP2, HIVEP3, HK2, HLCS, HLTF, HMGB2, HNMT, HNRNPAB, HNRNPD, HNRNPDL, HNRNPH3, HNRNPK, HNRNPU, HOOK3, HP1BP3, HPCAL1, HPSE, HRAS, HS2ST1, HSP90AA1, HSP90AB1, HSP90B1, HSPA2, HSPA4, HSPA5, HSPA8, HSPD1, HTR2A, HTT, HVCN1, ICOS, ICOSLG, ID2, ID3, IDE, IDS, IFFO1, IFI30, IFNGR1, IFT88, IGF1R, IGF2BP3, IGF2R, IKZF1, IKZF2, IKZF3, IL16, IL20RA, IL4R, IL6ST, ILKAP, IMMT, ING3, ING4, ING5, INIP, INPP4A, INPP5A, INPP5D, INTS7, INTS8, IP6K2, IPO11, IPO5, IPO7, IPO9, IRAK2, IRAK4, IREB2, IRF4, IRF8, IRS4, ITFG1, ITGA1, ITGA4, ITGA6, ITGAL, ITGAV, ITGB1, ITK, ITM2A, ITM2B, ITPK1, ITPKA, ITPKB, ITPR1, ITPR3, ITSN2, IWS1, JADE1, JAK1, JAK2, JARID2, JAZF1, JCHAIN, JMJD1C, JMY, JPH1, JPT1, JUNB, KANSL1, KAT2B, KAT6B, KBTBD2, KCNK5, KCTD12, KDM3A, KDM4B, KDM4C, KDM5A, KDM7A, KHDRBS1, KIAA0513, KIAA1143, KIAA1210, KIAA1671, KIDINS220, KIF13B, KIF16B, KIF5B, KLF12, KLF3, KLF5, KLF6, KLF7, KLHDC2, KLHL6, KMT2A, KMT2E, KPNB1, LAMA5, LAMP2, LAMTOR5, LAPTM4A, LAPTM5, LARGE1, LARP1B, LATS1, LATS2, LBH, LBR, LCLAT1, LCP1, LCP2, LDHA, LDHB, LEF1, LFNG, LGALS1, LGMN, LIMD1, LIMD2, LIMS1, LMAN1, LMAN2, LMBR1, LMBRD1, LMNA, LMO2, LMO4, LNPK, LONRF3, LPAR1, LPCAT1, LPGAT1, LPP, LRRC2, LRRC8D, LRRFIP1, LRRK1, LRRK2, LRRN3, LSM11, LSM6, LUC7L2, LUC7L3, LUZP1, LYN, LYST, LYVE1, MACO1, MACROH2A1, MAD1L1, MAGT1, MALT1, MAML3, MAN1A1, MAN2A1, MAP2K2, MAP2K5, MAP3K15, MAP3K3, MAP3K4, MAP3K5, MAP4K3, MAP4K4, MAP7D3, MAPK11, MAPK14, MAPK6, MAPKAP1, MAPRE2, MARCKSL1, MARF1, MARK2, MARK3, MAST2, MATR3, MBNL1, MBNL3, MBOAT1, MBTD1, MBTPS2, MCL1, MCM3AP, MCTP1, MCTP2, MCU, MCUB, MDFIC, MDH1, MED17, MEF2A, MEF2C, MEIS1, METAP1, METRNL, METTL24, MFSD12, MFSD2A, MFSD2B, MFSD6, MGAT4A, MGAT4B, MGAT5, MGST1, MIB1, MICAL3, MICU2, MIER1, MINDY2, MIPEP, MKNK2, MLH1, MMD, MME, MMP1, MMRN1, MNAT1, MOB2, MOGAT1, MORC3, MORF4L2, MOSPD1, MOSPD2, MPC2, MPDZ, MPHOSPH6, MPHOSPH8, MPPED2, MRE11, MRI1, MRPL9, MRPS16, MRPS34, MRPS5, MRPS9, MSI2, MSRB3, MTA3, MTCL1, MTFP1, MTHFD1L, MTHFD2, MTM1, MTMR1, MTREX, MTSS1, MUSTN1, MXD4, MYADM, MYCT1, MYD88, MYH9, MYLK, MYO1D, MYO9A, MYO9B, MYOF, N4BP1, N4BP2, NAA15, NAA16, NAA35, NAA50, NACA, NACC2, NADK, NAF1, NAMPT, NAP1L1, NAP1L4, NAPA, NAPEPLD, NASP, NCF1, NCK2, NCOA1, NCOA2, NCOA3, NDFIP1, NDRG1, NDUFA10, NDUFA12, NDUFB8, NDUFB9, NDUFS8, NDUFV2, NEDD4, NEDD4L, NEK6, NEK7, NF1, NFATC1, NFATC2, NFATC3, NFE2L2, NFIL3, NFKB1, NFKBIZ, NFXL1, NIPA2, NIPBL, NMRK1, NOL10, NOL11, NOL4L, NONO, NOP10, NOP56, NOP58, NOTCH1, NPC1, NPC2, NPTN, NR3C1, NR3C2, NRP1, NRROS, NSA2, NSD2, NSD3, NSMAF, NSRP1, NT5DC2, NT5M, NTN4, NUB1, NUBPL, NUCKS1, NUDT16L1, NUDT7, NUDT9, NUFIP2, NUP153, NUP155, NUP210, NUP214, NUP50, NUP58, NUP93, ODC1, OFD1, OGT, OLA1, OPHN1, OPTN, ORMDL1, OSBPL3, OSBPL8, OSBPL9, OSTF1, OTULINL, OXR1, P2RY1, P4HB, PA2G4, PAK2, PALLD, PAM, PAN3, PAPOLA, PARN, PARP1, PARP8, PARVB, PAX5, PAXBP1, PBX4, PC, PCBP2, PCCA, PCF11, PCNP, PCNX1, PDCD4, PDCD7, PDE10A, PDE1C, PDE3B, PDE7B, PDIA3, PDIA4, PDK4, PDLIM5, PDRG1, PDS5A, PDS5B, PECAM1, PELI2, PFKFB4, PGM2, PGM2L1, PHB2, PHF14, PHF20, PHF20L1, PHF21A, PHF3, PHLPP1, PHTF2, PHYHD1, PIAS2, PIBF1, PICALM, PID1, PIGF, PIK3AP1, PIK3CB, PIK3CD, PIK3CG, PIK3R1, PIK3R5, PIM3, PIP4K2A, PIP5K1B, PKM, PKN2, PLBD1, PLCB3, PLCG1, PLCG2, PLCL1, PLCL2, PLEK, PLEKHA1, PLEKHA2, PLEKHA5, PLEKHG1, PLEKHO1, PLIN2, PLP2, PLSCR1, PLXNA2, PLXNB2, PLXNC1, PLXND1, PMP22, PMPCB, PMS1, PNISR, PNN, PNO1, PNPLA8, PNPT1, PNRC2, POGZ, POU2F1, PPARG, PPARGC1A, PPFIA1, PPIF, PPIG, PPIL4, PPIP5K2, PPM1A, PPM1G, PPM1K, PPP1CA, PPP1R12A, PPP1R16B, PPP2CA, PPP2R5A, PPP2R5C, PPP3CA, PPP3CB, PPP3CC, PPP4R3A, PRAG1, PRDM1, PRDM2, PRDX1, PRDX4, PREX1, PRKAR1B, PRKCA, PRKCD, PRKCE, PRKCH, PRKCQ, PRKCZ, PRKD3, PRKDC, PRKRA, PRP4K, PRPF4, PRPS2, PRR5, PRR5L, PRRC2B, PRRC2C, PSIP1, PSMA1, PSMA7, PSMC3IP, PSMD14, PSMD4, PSMD6, PSME4, PSMG4, PSTPIP1, PTBP1, PTBP2, PTBP3, PTCD3, PTGER4, PTGS2, PTH1R, PTK2, PTK2B, PTP4A3, PTPN1, PTPN12, PTPN2, PTPN4, PTPN6, PTPRA, PTPRE, PUM1, PUM2, PUM3, PXDC1, QKI, QRICH1, QTMAN, RAB11A, RAB11FIP2, RAB11FIP3, RAB11FIP4, RAB1A, RAB20, RAB27A, RAB29, RAB5A, RAB5IF, RAB7B, RABEP1, RABGAP1L, RABL6, RAD50, RAD52, RAI14, RALGDS, RALGPS2, RANBP9, RAP1A, RAP1B, RAP1GAP2, RAP2B, RAPGEF2, RAPGEF6, RASA1, RASA2, RASA3, RASAL2, RASGEF1A, RASGEF1B, RASGRP1, RASGRP2, RASGRP3, RASSF2, RASSF5, RB1CC1, RBBP6, RBBP7, RBFA, RBM25, RBM26, RBM3, RBM33, RBM34, RBM39, RBM47, RBMS1, RBPJ, RC3H1, RCAN3, RECK, REL, REPS1, REV1, REV3L, REXO1, REXO2, RFC1, RFTN1, RFX7, RGCC, RGL1, RGS1, RGS18, RGS2, RHEB, RHOG, RHOH, RHOT1, RICTOR, RIN2, RIN3, RIOK2, RIOK3, RIPOR2, RIT1, RLF, RMND5A, RNASEK, RNF11, RNF111, RNF130, RNF145, RNF152, RNF19A, RNF19B, RNF38, RNF6, RNGTT, RNMT, RNPS1, ROCK1, ROCK2, RORA, RP2, RPA1, RPAP3, RPIA, RPL36AL, RPLP0, RPLP1, RPS6KA6, RPTOR, RREB1, RRN3, RSBN1L, RSF1, RSL1D1, RSL24D1, RSU1, RTF1, RTN4, RUFY3, RUNX1, RUNX1T1, RUNX2, RUNX3, RXRA, RYBP, S100A10, SAMD8, SAP30BP, SAT1, SBF2, SCAF11, SCAF4, SCAF8, SCAMP1, SCAPER, SCARB2, SCFD1, SCLT1, SCPEP1, SDC4, SDCBP, SDF4, SEC11C, SEC14L1, SEC23B, SEC61A1, SEC62, SEC63, SECISBP2, SECISBP2L, SEL1L, SELENOK, SELENOT, SEMA4A, SEMA4F, SENP5, SENP6, SERBP1, SERINC2, SERPINE2, SERPINI1, SERTAD2, SESN1, SET, SETBP1, SETD2, SF3A2, SF3B1, SF3B5, SFMBT1, SFXN1, SGMS1, SGTB, SH3BGRL, SH3BP2, SH3BP5, SH3GLB1, SH3KBP1, SH3TC2, SHC4, SHISA5, SHOC2, SHPRH, SIK2, SINHCAF, SIPA1L2, SIRAL1, SKP1, SLA, SLC10A7, SLC12A2, SLC16A6, SLC18A2, SLC25A13, SLC25A17, SLC25A25, SLC25A29, SLC25A3, SLC25A36, SLC25A5, SLC26A4, SLC2A9, SLC35E3, SLC35F5, SLC37A1, SLC38A1, SLC38A2, SLC38A6, SLC3A2, SLC40A1, SLC41A2, SLC44A1, SLC4A11, SLC4A7, SLC6A6, SLC7A5, SLC9A7, SLF2, SLK, SLMAP, SLTM, SLU7, SMAD2, SMAD7, SMAP2, SMARCA1, SMARCA4, SMARCAD1, SMARCE1, SMC2, SMC3, SMC4, SMC6, SMCHD1, SMG1, SMIM14, SMIM15, SMOX, SNAP23, SNAP29, SNF8, SNRK, SNRNP25, SNRPB, SNTB1, SNX13, SNX25, SNX4, SNX6, SNX7, SNX9, SOCS1, SOD1, SOD2, SORL1, SOS2, SP3, SP4, SPCS1, SPECC1, SPECC1L, SPI1, SPOCK2, SPOP, SPPL2A, SPSB1, SPTBN1, SQOR, SRBD1, SRFBP1, SRGAP3, SRGN, SRM, SRPK1, SRRM1, SSB, SSBP3, SSH3, ST3GAL1, ST3GAL6, ST6GAL1, ST8SIA4, STAG1, STAG2, STAM2, STAMBPL1, STARD3NL, STAU1, STEAP4, STIM2, STK17A, STK38L, STK39, STK4, STK40, STMN1, STOM, STRAP, STRBP, STRN, STRN3, STT3B, STX11, STX7, STXBP3, STXBP5, SUCO, SUDS3, SUGT1, SUMO2, SUPT20H, SUSD1, SUSD3, SUSD6, SUZ12, SVIL, SYNE3, SYNGR2, SYT1, SYTL3, TAB2, TACC3, TAF2, TAF3, TAF7, TAGLN2, TAL1, TALDO1, TANC2, TAOK1, TAX1BP1, TBC1D1, TBC1D14, TBC1D15, TBC1D24, TBC1D2B, TBC1D4, TBC1D7, TBCA, TBCD, TBCK, TBL1XR1, TCERG1, TCF12, TCF4, TCF7L2, TCP1, TDRD3, TEC, TENT5C, TES, TESC, TESPA1, TET2, TFDP1, TFDP2, TFPI, TFRC, TGFBI, TGFBR2, TGFBR3, TGIF1, THBS1, THOC1, THOC2, THRAP3, THUMPD3, THY1, TIAM1, TIMM8B, TIMP3, TJP1, TKT, TLE1, TLE3, TLE4, TM2D1, TM9SF3, TMCC3, TMCO1, TMEM106B, TMEM123, TMEM126A, TMEM131, TMEM135, TMEM14C, TMEM181, TMEM183A, TMEM230, TMEM245, TMEM258, TMEM263, TMEM59, TMEM62, TMEM87A, TMEM9B, TMX3, TNFAIP8, TNFRSF1B, TNFSF15, TNIK, TNIP3, TNKS, TNPO1, TNRC6B, TNRC6C, TNS3, TOB1, TOB2, TOMM20, TOP1, TOX, TOX2, TPD52, TPD52L2, TPH1, TPI1, TPM3, TPP2, TPPP, TRABD, TRAF1, TRAF3, TRAF3IP3, TRAF5, TRAK1, TRANK1, TRAPPC12, TRAPPC13, TRAPPC8, TRAPPC9, TREM2, TRERF1, TRIB1, TRIM2, TRIM23, TRIM24, TRIM36, TRIP12, TRMT44, TRMT6, TRPC3, TRPS1, TSHZ2, TSKU, TSN, TSPAN5, TSPAN7, TSPO, TTC1, TTC27, TTC3, TTC39A, TTF1, TTYH3, TUBB1, TUBB6, TUBGCP3, TUT4, TXLNG, TXNIP, TXNRD1, TXNRD3, U2SURP, UAP1, UBA2, UBA52, UBA6, UBAP2, UBASH3A, UBASH3B, UBE2E3, UBE2F, UBE2O, UBE2W, UBE3A, UBE3C, UBE3D, UBL3, UBL4A, UBN2, UBP1, UBR1, UBR2, UBR3, UBXN2A, UFM1, UGCG, UGP2, ULK2, UNC13D, UNKL, UPP1, UQCC6, UQCRB, URI1, URM1, USP1, USP14, USP15, USP22, USP24, USP28, USP33, USP34, USP45, USP46, USP48, USP53, USP54, USP6NL, UST, UTP6, UTRN, VAV2, VAV3, VCF2, VCL, VDAC1, VDAC2, VEGFC, VIM, VMP1, VPS13A, VPS13C, VPS13D, VPS50, VRK1, VTA1, WAC, WAPL, WBP1L, WDFY4, WDR11, WDR20, WDR26, WDR36, WDR37, WDR43, WDR44, WDR48, WDR5B, WDR7, WDR70, WDR75, WDR89, WDSUB1, WSB1, XIAP, XIRP2, XPO1, XYLT1, YBEY, YBX3, YEATS2, YEATS4, YLPM1, YME1L1, YPEL2, YTHDC1, YTHDF1, YTHDF3, YWHAB, YWHAQ, ZBTB16, ZBTB38, ZBTB44, ZBTB46, ZBTB7A, ZC3H12B, ZC3H6, ZC3H7A, ZDHHC14, ZDHHC3, ZEB1, ZEB2, ZFAND6, ZFAT, ZFC3H1, ZFP36L1, ZFYVE26, ZHX2, ZMIZ1, ZMYND11, ZMYND8, ZNF143, ZNF280D, ZNF292, ZNF318, ZNF326, ZNF395, ZNF407, ZNF644, ZNF654, ZNF706, ZNF800, ZRANB2, ZSWIM6, ZYX, ZZZ3
Column: 12864_2024_11030_MOESM5_ESM.xlsx-Chinese_softshell_turtle-human

Genes (1932): ABCA1, ABCA2, ABCA5, ABCA9, ABCC1, ABCC3, ABCG1, ABHD12, ABI1, ABTB1, ABTB3, ACOD1, ACOT9, ACOX1, ACSS2, ACTB, ACTN1, ACTR2, ACTR3, ACVR1B, ACVR2A, ADAM10, ADAM19, ADAM33, ADAMDEC1, ADAMTS13, ADAMTS9, ADAP1, ADARB1, ADCY1, ADCY7, ADCY9, ADD1, ADD2, ADD3, ADGRG1, ADGRG3, ADGRG5, ADGRL3, ADK, ADSL, ADSS1, AEBP2, AFF2, AFF4, AGAP1, AGO2, AHI1, AKAP13, AKAP17A, AKAP9, AKIRIN2, AKR1B1, AKR1B10, AKT1, ALCAM, ALDH2, ALDH3A2, ALDOC, ALOX5, ALOX5AP, AMBRA1, AMD1, ANGPT1, ANK3, ANKRD10, ANKRD11, ANKRD12, ANKRD17, ANKRD28, ANKRD44, ANKRD52, ANO3, ANO5, ANO6, ANP32B, ANTXR2, ANXA1, ANXA11, ANXA2, ANXA5, ANXA6, AOAH, AP1S2, AP2M1, AP2S1, AP3S2, APBB1IP, APLP2, APP, ARAP2, ARAP3, ARB2A, ARF1, ARF6, ARGLU1, ARHGAP10, ARHGAP12, ARHGAP15, ARHGAP18, ARHGAP24, ARHGAP26, ARHGAP27, ARHGAP29, ARHGAP33, ARHGAP36, ARHGAP45, ARHGAP6, ARHGDIA, ARHGDIB, ARHGEF10L, ARHGEF12, ARHGEF18, ARHGEF3, ARHGEF6, ARHGEF9, ARID1B, ARID3A, ARID3B, ARID4A, ARID4B, ARK2C, ARL15, ARL4C, ARPC1B, ARPC4, ARRDC2, ARRDC3, ART1, ASAH1, ASAP1, ASAP2, ASAP3, ASCC3, ASIC4, ASL, ASPG, ASPH, ASS1, ASXL2, ATF7IP, ATIC, ATP10A, ATP11A, ATP1A1, ATP2A3, ATP2B1, ATP5F1B, ATP5F1E, ATP5MC2, ATP5MC3, ATP5ME, ATP5MG, ATP6AP1, ATP6AP2, ATP6V0A1, ATP6V0C, ATP6V0D1, ATP6V1B2, ATP6V1E1, ATP8A2, ATP8B4, ATRN, ATRX, ATXN7L1, AUH, AVL9, B2M, B3GNT5, BACE2, BANK1, BASP1, BATF, BATF3, BAZ1B, BBOX1, BBX, BCAS3, BCKDK, BCL11A, BCL11B, BCL2, BCL2L1, BCL2L10, BCL2L11, BCL6, BCOR, BCR, BEST1, BHLHE40, BHLHE41, BICD2, BID, BIN1, BIN2, BIRC2, BIRC6, BLTP1, BMP2K, BMPR1B, BMPR2, BNIP3, BNIP3L, BOD1L1, BOK, BORCS6, BPTF, BRAF, BRD7, BRI3, BRSK1, BRWD1, BRWD3, BST1, BTC, BTG1, BTK, BTLA, BZW2, C12orf57, C12orf75, C1QA, C1QC, C1orf116, C1orf198, C1orf21, C3, C4A, C4orf33, C5AR1, CA2, CACNA1C, CACTIN, CACUL1, CADM1, CALCA, CALCOCO2, CALCRL, CALM1, CALM2, CALR, CAMK1D, CAMK2D, CAMKK1, CAPG, CAPN11, CAPRIN1, CAPZB, CARD11, CARD9, CARHSP1, CARMIL1, CASP8AP2, CASS4, CAST, CBFA2T3, CBFB, CBL, CBLB, CBX6, CBX7, CCDC186, CCDC50, CCDC66, CCDC88A, CCDC88B, CCL26, CCL5, CCN1, CCND1, CCND3, CCNI, CCNI2, CCNY, CCPG1, CCR2, CCR5, CCSER2, CCT3, CD14, CD164, CD1B, CD200, CD226, CD244, CD247, CD28, CD2AP, CD36, CD38, CD3D, CD3E, CD4, CD40, CD40LG, CD44, CD5, CD55, CD63, CD7, CD74, CD79B, CD81, CD82, CD8A, CD99, CDADC1, CDC20, CDC42BPB, CDC42EP1, CDC42SE2, CDC73, CDK13, CDK14, CDK17, CDK19, CDK5R1, CDK5RAP2, CDK6, CDKAL1, CDKL2, CDKN1B, CDS2, CDV3, CDYL, CEBPA, CEBPB, CELF2, CEP350, CEP85L, CHCHD10, CHCHD2, CHD2, CHD6, CHD7, CHD9, CHN2, CHST7, CHSY1, CIB1, CIITA, CISH, CKB, CKLF, CLIC2, CLPX, CLTA, CLU, CMC1, CMIP, CMPK2, CMTM3, CMTM4, CMTM7, CNNM2, CNOT1, CNOT6, CNOT6L, CNST, CNTRL, COL10A1, COP1, COQ8A, CORO1C, CORO7, COTL1, COX4I1, COX5A, COX6A1, COX6C, COX7C, COX8A, CPAMD8, CPD, CPED1, CPN2, CRACDL, CRACR2A, CREB3L1, CREB3L2, CREG1, CRIP1, CRISPLD2, CRK, CRLF2, CRY1, CRYBG3, CSDE1, CSF1R, CSF2RA, CSF2RB, CSF3R, CSNK1A1, CST3, CST7, CSTA, CTBP1, CTBP2, CTDP1, CTDSPL, CTIF, CTNNA1, CTSA, CTSB, CTSC, CTSD, CTSG, CTSH, CTSS, CTSV, CTSZ, CTTN, CUX1, CX3CR1, CXXC5, CYB5A, CYBA, CYBB, CYBRD1, CYFIP2, CYRIA, CYRIB, CYSLTR2, CYSTM1, CYTH1, CYTIP, DAB2, DAB2IP, DACH1, DACH2, DAGLA, DAP, DAPK1, DAPP1, DAZAP1, DBI, DBNL, DCAF6, DDC, DDRGK1, DDX17, DDX19B, DDX46, DDX5, DDX6, DEF6, DEK, DENND11, DENND1A, DENND1B, DENND2A, DENND4A, DENND5A, DENND5B, DGKD, DGKH, DGKZ, DHRS7, DIAPH2, DIP2B, DIP2C, DIPK1A, DIPK2B, DIS3L2, DKC1, DMBT1, DMXL1, DNAH17, DNAJC16, DNAJC5, DNAJC8, DNASE1L3, DNMT3A, DOCK1, DOCK10, DOCK11, DOCK2, DOCK4, DOCK8, DOHH, DOK2, DOT1L, DPF3, DPP10, DPP7, DPYD, DRD4, DSE, DSTN, DUSP7, DYNC1I2, DYRK1A, E2F2, E2F3, EBF1, ECM1, EDAR, EEF1A1, EEF1B2, EEF1D, EEF1G, EEF2, EEIG1, EFHD1, EFNA5, EHD3, EHD4, EHMT1, EIF1, EIF3A, EIF3D, EIF3E, EIF3F, EIF3G, EIF3H, EIF3J, EIF3K, EIF3L, EIF3M, EIF4A2, EIF4B, EIF4G2, EIF4G3, EIF5, EIF5A2, EIF5B, ELF1, ELK3, ELK4, ELMO1, ELOVL1, ELOVL5, EMB, EML1, EML4, EMP1, ENAH, ENO1, ENTPD1, EOMES, EP300, EPB41, EPB41L2, EPN2, EPSTI1, ERBIN, ERC2, ERG, ERO1B, ESRRG, ESYT2, ETNK1, ETS1, ETV6, EVI2B, EVL, EXOC3, EXOC4, EXT1, EXTL3, EZR, F10, F13A1, F2R, F2RL3, FABP3, FAM107B, FAM117A, FAM53A, FAM53B, FAM78A, FAP, FAR1, FAR2, FARP1, FAS, FASLG, FBP1, FBRSL1, FBXL17, FBXL2, FBXL4, FBXO39, FBXW7, FCER1G, FCHO2, FCHSD2, FES, FGD3, FGD6, FGF12, FGL2, FGR, FHOD1, FKBP1A, FLI1, FLNB, FLOT2, FMNL1, FN1, FNBP1, FNBP4, FNDC3A, FNDC3B, FNIP1, FOSL2, FOXG1, FOXK2, FOXN3, FOXO1, FOXO3, FOXP1, FRMD4B, FRMD8, FRY, FRYL, FTH1, FUBP1, FUS, FUT7, FUT8, FXYD2, FXYD6, FYB1, FYN, GAB1, GAB2, GAB3, GABARAPL2, GADD45B, GADL1, GALNT1, GALNT2, GALNT6, GALNT7, GAPDH, GARRE1, GAS7, GATA2, GATA3, GBE1, GCH1, GCHFR, GCNT4, GDA, GDF6, GDI1, GDPD5, GFI1B, GFOD1, GGH, GINM1, GJA3, GJA4, GK2, GLCCI1, GLG1, GLRA3, GLRX, GLS2, GMDS, GMIP, GMPR2, GNA11, GNA13, GNAI2, GNAI3, GNAL, GNAQ, GNAS, GNB4, GNE, GNG10, GNG2, GNG5, GNLY, GNPTAB, GNS, GOLIM4, GP1BB, GP5, GP9, GPER1, GPR162, GPR34, GPR35, GPR65, GPX1, GPX3, GRAP2, GRAPL, GRID1, GRK3, GRK4, GRN, GSDMA, GSE1, GSN, GSR, GSTA2, GSTA3, GSTO2, GTF2B, GZMA, GZMK, GZMM, H1-0, H2AZ2, H3-3B, H3-5, HAPLN1, HBEGF, HCK, HCLS1, HCN1, HDAC1, HDAC7, HDAC9, HDC, HDGF, HDGFL3, HDLBP, HECA, HEG1, HERC1, HERC2, HERC3, HERPUD1, HES1, HEXIM1, HHEX, HIC2, HIF1A, HIGD2A, HIPK2, HIVEP2, HK2, HLA-DMA, HLCS, HLX, HMBOX1, HMGB1, HMGN4, HMGN5, HMGXB4, HNRNPA1, HNRNPA2B1, HNRNPA3, HNRNPAB, HNRNPDL, HNRNPH1, HNRNPH3, HNRNPLL, HNRNPM, HNRNPR, HNRNPU, HOPX, HORMAD1, HOXA3, HOXA7, HOXA9, HPCAL1, HPSE, HPSE2, HRAS, HRH4, HS6ST1, HS6ST2, HSP90AA1, HSPA2, HSPA5, HSPA8, HTATIP2, HTR1B, HTR1F, HTR2A, HVCN1, IBTK, IFI27L2, IFI30, IFI35, IFI6, IFIT5, IFRD1, IGF1R, IGF2BP3, IGLL1, IKBKE, IKZF1, IKZF2, IKZF3, IL15, IL17RA, IL18R1, IL1R1, IL1RAP, IL20RA, IL2RA, IL2RB, IL2RG, IL31RA, IL33R, IL5RA, IL6R, IL7R, ILK, IMMP2L, IMPA2, INF2, INIP, INPP4A, INPP4B, INPP5A, INPP5B, INPP5D, INPPL1, IPCEF1, IPO7, IQGAP2, IQSEC1, IRAG2, IRF1, IRF2, IRF2BP2, IRF7, IRF8, ITGA1, ITGA2, ITGA2B, ITGA4, ITGA6, ITGAD, ITGAV, ITGB1, ITGB2, ITGB3, ITK, ITM2A, ITM2B, ITPK1, ITPR1, ITPR2, ITPRID2, ITPRIP, ITSN1, ITSN2, JADE2, JAK1, JAK2, JAK3, JAKMIP1, JARID2, JDP2, JMJD1C, JPT1, KALRN, KANSL1, KAT2B, KAT6A, KAT6B, KCNAB2, KCNB2, KCNK13, KCNK7, KCNMA1, KCNQ1, KCNQ5, KCTD12, KDM1A, KDM1B, KDM4B, KDM4C, KDM5B, KDM6A, KEL, KIAA0040, KIAA0319L, KIAA0513, KIAA0930, KIAA1210, KIAA1671, KIF13B, KIF16B, KIFBP, KLF10, KLF12, KLF13, KLF2, KLF6, KLHL6, KMT2A, KMT2C, KMT2E, KSR1, KTN1, LAMP1, LAMP3, LANCL3, LAPTM4A, LAPTM5, LARP1, LASP1, LBP, LBR, LCORL, LCP1, LCP2, LDHA, LDLRAD4, LEF1, LEPROT, LFNG, LGALS3, LGALSL, LGMN, LHFPL2, LHFPL3, LIMD2, LIME1, LIMS1, LIPA, LIX1, LMNB2, LMO2, LNPEP, LPAR3, LPCAT1, LPGAT1, LPIN2, LPP, LRBA, LRCH3, LRMDA, LRP1, LRP8, LRPPRC, LRRC15, LRRC25, LRRC31, LRRC34, LRRC61, LRRC75A, LRRFIP1, LRRFIP2, LRRK2, LTA4H, LUC7L3, LUZP2, LY6E, LY75, LY86, LYN, LYST, MACF1, MACROD2, MADCAM1, MADD, MAF, MAFB, MAFK, MAL, MAML2, MAN1A1, MANF, MAP3K1, MAP3K3, MAP3K4, MAP3K5, MAP3K6, MAP3K7, MAP4K4, MAP4K5, MAP7D3, MAPK11, MAPK14, MAPK8, MAPKAPK2, MAPRE2, MARCHF1, MARCHF2, MARCHF8, MARCKS, MAST4, MATR3, MAX, MBNL1, MBNL3, MBOAT1, MBP, MCAT, MCL1, MCOLN1, MCTP1, MCTP2, MCU, MCUB, MDN1, ME1, MECR, MED13L, MEF2A, MEF2C, MEF2D, MEIS1, METRNL, MFHAS1, MFSD12, MFSD2B, MGAT2, MGAT4A, MGAT5, MGAT5B, MGST1, MICAL1, MICAL2, MICAL3, MICALL1, MICALL2, MICU2, MIF, MISP, MITF, MKI67, MKNK2, MLLT1, MLLT10, MLLT3, MLLT6, MLXIP, MMP15, MMP9, MN1, MOB2, MON2, MORC4, MOSPD2, MPEG1, MPL, MPP1, MRAS, MRC2, MRPS21, MRTFA, MRTFB, MS4A4A, MSN, MSRB3, MST1, MTA2, MTAP, MTCL2, MTDH, MTMR10, MTPN, MTSS1, MVB12B, MXD1, MXD4, MXI1, MYB, MYC, MYCBP2, MYCT1, MYH9, MYL12A, MYLK, MYO1B, MYO1D, MYO1F, MYOF, MZB1, N4BP2, NACA, NACC2, NADK, NAP1L1, NAP1L4, NAV3, NBEAL2, NCF2, NCK1, NCKAP1L, NCOA1, NCOA2, NCOA3, NCOA7, NCOR1, NCOR2, NDEL1, NDFIP1, NDST2, NDST4, NDUFB2, NDUFS5, NDUFS8, NEDD9, NEK6, NET1, NEURL1, NFATC1, NFATC2, NFATC3, NFE2L2, NFIL3, NFKB1, NFS1, NHERF1, NHSL1, NHSL2, NINJ1, NIPAL1, NKAIN3, NKTR, NLRC3, NLRC5, NME2, NMNAT3, NMRK2, NOS2, NOTCH1, NOTCH2, NOVA1, NOX1, NPC2, NPM1, NPTN, NR3C2, NRBP2, NRIP1, NRK, NRP1, NRP2, NSA2, NSD3, NT5C3A, NT5C3B, NT5DC1, NUAK1, NUCKS1, NUCLEOLIN, NUFIP2, NUMB, OASL, OAZ1, OCRL, OGT, OIT3, OPCML, OPTN, ORAI1, OSBPL2, OSBPL3, OSBPL8, OSMR, OST4, P2RX7, P2RY1, P2RY10, P2RY8, P4HB, PA2G4, PABPC1, PAG1, PAK2, PALM2AKAP2, PAPSS1, PAQR8, PARP1, PARP12, PARP14, PARP4, PARP8, PARVB, PAWR, PAX5, PBX1, PBXIP1, PCGF5, PCMTD1, PCMTD2, PCNT, PDCD4, PDE3B, PDE4D, PDE6D, PDE7B, PDE8A, PDGFB, PDIA5, PDK3, PDLIM1, PDLIM5, PDPK1, PDRG1, PDS5B, PDZD8, PEAK3, PEAR1, PEPD, PER2, PFDN1, PFDN5, PFKFB3, PFKFB4, PFKP, PGAM1, PGD, PHACTR2, PHF14, PHTF2, PI3, PIAS1, PID1, PIK3AP1, PIK3CD, PIK3IP1, PIK3R1, PIK3R5, PIK3R6, PIKFYVE, PIM1, PIP4K2A, PIP5K1B, PITPNA, PITPNC1, PITPNM2, PJA2, PKLR, PKN2, PLA2G15, PLA2G7, PLA2R1, PLAAT1, PLAGL1, PLBD1, PLBD2, PLCB1, PLCB2, PLCB4, PLCG1, PLCG2, PLCL2, PLD4, PLEK, PLEKHA2, PLEKHA5, PLEKHO1, PLEKHO2, PLIN2, PLP2, PLS3, PLVAP, PLXNB2, PLXNC1, PLXND1, PMP22, PNISR, PNN, PNPLA2, PNRC1, PODXL, POLA1, POLD4, POLR1C, POU2AF1, PPARA, PPAT, PPDPF, PPIA, PPIB, PPIG, PPIP5K2, PPM1A, PPM1B, PPM1E, PPM1F, PPM1H, PPM1K, PPM1L, PPP1R12A, PPP1R12B, PPP1R14C, PPP1R16B, PPP1R3C, PPP1R9A, PPP2R5A, PPP3CA, PPP4R3B, PPP6R2, PRAM1, PRCP, PRDM1, PRDM11, PRDX1, PRDX6, PRELID1, PREX1, PRF1, PRKACB, PRKAG2, PRKAR1A, PRKAR2A, PRKCB, PRKCD, PRKCE, PRKCH, PRKCQ, PRKD1, PRKD3, PRMT2IP, PRNP, PRODH, PRP4K, PRPF40A, PRPSAP2, PRRC2C, PRRT1B, PSAP, PSIP1, PSTPIP1, PSTPIP2, PTAFR, PTBP3, PTEN, PTGER4, PTGS1, PTK2, PTMA, PTMS, PTP4A1, PTP4A3, PTPN22, PTPN4, PTPN6, PTPN7, PTPRA, PTPRC, PTPRE, PTPRJ, PTPRM, PUM1, PXK, PXN, PXYLP1, PYGL, QKI, QTGAL, QTMAN, R3HDM4, RAB11B, RAB11FIP5, RAB1B, RAB20, RAB27A, RAB44, RAB8B, RAB9A, RABGAP1L, RAC1, RAC2, RACK1, RAD51B, RAI14, RALGAPA1, RALGPS2, RAMP2, RAP1A, RAP1B, RAP1GAP2, RAP1GDS1, RAP2B, RAP2C, RAPGEF1, RAPGEF2, RAPGEF6, RARRES2, RASA1, RASA3, RASAL3, RASGEF1C, RASGRP1, RASGRP3, RASSF2, RASSF3, RASSF5, RB1, RBM10, RBM26, RBM3, RBM38, RBM47, RBPMS2, RCC2, RCOR1, RDX, REEP1, RELCH, REPS2, RERE, RESF1, RFC1, RFTN1, RGL4, RGS17, RGS18, RGS3, RGS9, RHBDF2, RHOA, RHOB, RHOF, RHOG, RHOQ, RIC1, RILPL2, RIN2, RIOK3, RIPOR1, RIPOR2, RIPPLY2, RNASEK, RNASET2, RNF130, RNF150, RNF19A, RNF208, RNF213, RNPEP, ROCK1, ROCK2, RORA, RPH3AL, RPIA, RPLP0, RPLP1, RPLP2, RPN1, RPSA2, RRAGA, RRAS, RRBP1, RREB1, RSAD2, RSRP1, RSU1, RTF1, RTF2, RUBCN, RUBCNL, RUNX1, RUNX2, RUNX3, RXRA, S100A10, S100A11, S100A12, S100A13, S100A16, S100A6, S1PR1, S1PR4, SAMD9L, SAMSN1, SAP18, SAP30L, SARNP, SASH1, SASH3, SASS6, SAT1, SATB1, SBF1, SBNO2, SCAF11, SCAF8, SCAPER, SCHIP1, SCIN, SDCBP, SDF2L1, SDK1, SEC11A, SEC14L1, SEC14L5, SEC61B, SEC62, SEL1L3, SELE, SELENOH, SELP, SELPLG, SEMA5B, SEMA6A, SEPTIN11, SEPTIN5, SEPTIN6, SEPTIN7, SEPTIN8, SEPTIN9, SERBP1, SERF2, SERINC5, SERP1, SERPINB12, SERPINB2, SERPINE2, SERPING1, SESN1, SESN3, SET, SETBP1, SETD3, SETD5, SETX, SF3B1, SGCD, SGK1, SGK3, SGPL1, SGSH, SH2D1A, SH2D1B, SH2D6, SH3BGRL, SH3BGRL3, SH3BP5, SH3KBP1, SH3TC1, SH3TC2, SHE, SHISA5, SHOC2, SHROOM2, SIPA1L1, SIPA1L2, SIRPA, SKAP1, SKAP2, SKI, SKP1, SLA, SLAMF1, SLC12A4, SLC12A5, SLC12A9, SLC16A3, SLC16A6, SLC16A7, SLC18A2, SLC1A6, SLC22A3, SLC24A3, SLC24A4, SLC25A6, SLC29A4, SLC2A14, SLC2A6, SLC30A1, SLC35A1, SLC37A2, SLC38A1, SLC38A2, SLC38A6, SLC39A13, SLC43A2, SLC44A1, SLC45A3, SLC45A4, SLC4A11, SLC4A2, SLC4A7, SLC66A1, SLC6A4, SLC6A6, SLC7A6, SLC8A1, SLC9A5, SLC9A7, SLC9A9, SLCO3A1, SLCO4C1, SLMAP, SLX9, SMAD3, SMAD6, SMAD7, SMAP1, SMAP2, SMARCA2, SMC2, SMC4, SMCHD1, SMPD1, SMTN, SMURF1, SNCAIP, SNRK, SNRNP48, SNX13, SNX24, SNX25, SNX30, SNX9, SON, SORBS1, SORL1, SOS1, SOX13, SOX5, SP3, SPAG5, SPATA13, SPATS2L, SPCS3, SPECC1, SPI1, SPINK2, SPIRE1, SPNS2, SPRED2, SPTAN1, SPTBN1, SRC, SREBF2, SREK1, SRGAP2, SRGAP3, SRI, SRPK2, SRRM1, SRSF10, SRSF3, SRSF6, SRXN1, SSBP2, SSBP3, SSH2, SSR2, SSU72, ST3GAL1, ST3GAL6, ST6GAL1, ST8SIA1, ST8SIA4, STAB1, STARD13, STARD8, STAT1, STAT3, STAT4, STK10, STK17B, STK26, STK38, STK38L, STMN1, STON2, STRIP2, STRN, STT3B, STX11, STX7, STXBP5, SUMO2, SUMO3, SUN2, SUPT3H, SURF4, SUSD1, SVIL, SWAP70, SYCP3, SYDE1, SYK, SYNE1, SYNGAP1, SYNGR3, SYNM, SYTL1, SYTL2, SYTL3, TAF3, TAGAP, TAGLN2, TAL1, TALDO1, TAOK3, TAPBP, TARP, TBC1D1, TBC1D13, TBC1D4, TBC1D5, TBK1, TBL1X, TBL1XR1, TBX1, TBXAS1, TCERG1, TCF20, TCF4, TCF7, TCF7L2, TCIRG1, TEC, TEK, TES, TESC, TET1, TET2, TF, TFB2M, TFDP3, TFEC, TFPI, TFRC, TGFB1, TGFBI, TGFBR2, TGFBR3, TGM2, TGOLN2, THADA, THAP5, THBD, THEMIS, THEMIS2, THOC2, THRAP3, THSD7B, THYN1, TIAM1, TIAM2, TIMP2, TIMP3, TLE4, TLE5, TLN1, TLR4, TLR7, TM6SF1, TM9SF2, TMA7, TMBIM1, TMCC1, TMCC2, TMCC3, TMED8, TMEM106B, TMEM119, TMEM123, TMEM131, TMEM131L, TMEM135, TMEM140, TMEM14C, TMEM154, TMEM164, TMEM167A, TMEM245, TMEM248, TMEM268, TMEM71, TMPO, TMSB15B, TMSB4X, TNFAIP8, TNFRSF1A, TNFRSF21, TNFRSF25, TNFSF11, TNFSF13B, TNIK, TNIP1, TNRC18, TNRC6B, TNRC6C, TNS1, TNS3, TOM1, TOMM20, TOMM34, TOMM6, TOMM7, TOP1, TOP2A, TOR1AIP1, TOX, TOX2, TPD52, TPH1, TPI1, TPK1, TPM1, TPM2, TPM3, TPM4, TPP1, TPPP, TPR, TPRA1, TPT1, TRAF3, TRAF3IP3, TRAK1, TRANK1, TRAPPC9, TRAT1, TRERF1, TRIM58, TRIM8, TRIO, TRIOBP, TRMT10C, TRPC3, TRPS1, TSC22D1, TSC22D4, TSHZ2, TSHZ3, TSNARE1, TSPAN14, TSPAN17, TSPAN2, TSPAN4, TSPAN7, TSPO, TST, TTC39C, TTC7A, TTLL11, TTYH3, TUBA1A, TUBB1, TXK, TXN, U2SURP, UBA52, UBAC2, UBAP2, UBASH3A, UBASH3B, UBB, UBE2A, UBE2D2, UBE2E2, UBE2H, UBE3B, UBL3, UBTD2, UCK1, UGT8, UMAD1, UNC119B, UNC13D, UNC93B1, URI1, URM1, USP20, USP24, USP34, USP47, UST, UTRN, VASH1, VASP, VAV2, VAV3, VCAN, VCL, VDAC1, VEGFC, VIM, VMP1, VPS13A, VPS13B, VSIG10L, VSIR, VSTM2L, VTI1A, WAPL, WDFY2, WDFY3, WDFY4, WDR5B, WIPF1, WWOX, XAF1, XKRX, XPA, XPO6, XPR1, XYLT1, YBX1, YBX3, YPEL1, YTHDC1, YWHAH, YWHAQ, ZAP70, ZBTB20, ZBTB32, ZBTB37, ZBTB38, ZBTB46, ZC3H13, ZC3H15, ZDHHC14, ZDHHC2, ZDHHC21, ZDHHC7, ZEB1, ZEB2, ZFP36L1, ZFP36L2, ZFPM1, ZMIZ1, ZMYND11, ZMYND8, ZNF407, ZNF516, ZNF521, ZNF593, ZNF608, ZNF638, ZNF704, ZNF706, ZNF804A, ZNFX1, ZNRF2, ZSWIM5, ZYX
Column: 12864_2024_11030_MOESM5_ESM.xlsx-Chicken-gene

Paper: PMC11613757 (part 3 of 9)
